Paper: PMC10624352
Gene lists read by software from the paper's tables and supplementary files (Rummagene). Names were converted to human gene symbols, whatever the organism studied; row order is not kept.

Column: sciadv.adi0114.nxml--Unnamed_1
Caption: in Materials and Methods. The details of the biopsies per patient are shown in **Table 2**  Tumor samples’ main characteristics.The full table can be found in the Supplementary Materials as table S3. nd, not determined; Ne, neural; Mes, Mesenchymal; PN, proneural; Cl, classicalTumornnamePN Mes ClSRASRBSRCSRFSRGSRHSRISRJSRKSRLSRMSRNSROSRQSRRSRS
Genes (10): SRF, STOML3, SRC, SRL, CASZ1, SRI, CCT4, SRM, SRR, SMS
